Paper: PMC10876230
Source: Rummagene, which extracts columns of genes from supplementary tables. Genes are given as human symbols even where the study used another organism, and not in the table's order.

Column: cm9-137-450.nxml-Table_1-Ref_gene
Genes (16): FOXA2 EBF1 SOX6 GLI1 NEUROG2 LMX1A MSX1 NR4A2 OTX2 PITX3 GBX2 EN1 FOXA1 SOX2 EN2 LMX1B

Column: cm9-137-450-s001.pdf-2-Gene
Genes (6): NR4A2 LMX1A FOXA1 OTX2 EN1 PITX3

Column: cm9-137-450-s001.pdf-14-NR4A2
Genes (8): MSX1 EBF1 GBX2 LMX1B SOX2 PITX3 EN2 NR4A2

Column: cm9-137-450-s001.pdf-17-Unnamed_0
Genes (15): GLI1 MSX1 OTX2 LMX1B FOXA1 EN2 SOX2 FOXA2 PITX3 EN1 NEUROG2 LMX1A NR4A2 GBX2 EBF1

Column: cm9-137-450-s001.pdf-21-Unnamed_0
Genes (8): LMX1B OTX2 SOX2 SOX6 NR4A2 MSX1 PITX3 NEUROG2

Column: cm9-137-450-s001.pdf-23-EBF1
Genes (5): LMX1B EBF1 EN2 PITX3 SOX6

Column: cm9-137-450-s001.pdf-24-SOX6
Genes (5): FOXA1 GLI1 OTX2 C11orf58 SOX6
